Paper: PMC7849410
Source: Rummagene, which extracts columns of genes from supplementary tables. Genes are given as human symbols even where the study used another organism, and not in the table's order.

Column: supp_gr.267310.120_Supplemental_Tables.xlsx-Table_S1_dataset_TF_family-Unnamed_14
Caption: Supplemental Material
Genes (14): FOXA2, EGR1, MAX, E2F1, GABPA, HNF4A, TAF1, ATF3, TF, NANOG, CTCF, REST, JUND, FOXA1

Column: supp_gr.267310.120_Supplemental_Tables.xlsx-Table_S5_BU_and_UU_in_samples-Supplementary_table_S5_The_number_of_single-bound_BU_and_no-bound_UU_in_samples; supp_gr.267310.120_Supplemental_Tables.xlsx-Table_S6_Peak_fraction-Supplementary_table_S6_Two_types_of_peak_fractions_of_56_TF-TF_pairs_in_10_different_cell_types
Caption: Supplemental Material
Genes (11): EGR1, ATF3, GABPA, REST, FOXA1, HNF4A, MAX, E2F1, CTCF, FOXA2, JUND

Column: supp_gr.267310.120_Supplemental_Tables.xlsx-Table_S5_BU_and_UU_in_samples-Unnamed_1; supp_gr.267310.120_Supplemental_Tables.xlsx-Table_S7_BAU_label_counts-Unnamed_1
Caption: Supplemental Material
Genes (12): EGR1, CTCF, FOXA1, E2F1, FOXA2, JUND, TAF1, HNF4A, NANOG, MAX, GABPA, REST

Column: supp_gr.267310.120_Supplemental_Tables.xlsx-Table_S6_Peak_fraction-Unnamed_1
Caption: Supplemental Material
Genes (12): MAX, E2F1, ATF3, TAF1, HNF4A, CTCF, FOXA2, EGR1, JUND, REST, FOXA1, GABPA

Column: supp_gr.267310.120_Supplemental_Tables.xlsx-Table_S6_Peak_fraction-Unnamed_2
Caption: Supplemental Material
Genes (11): ATF3, FOXA1, E2F1, CTCF, TAF1, JUND, HNF4A, FOXA2, NANOG, GABPA, MAX
